Paper: PMC13778285
Source: Rummagene, which extracts columns of genes from supplementary tables. Genes are given as human symbols even where the study used another organism, and not in the table's order.

Column: research.1481.f1.xlsx-Supplementary_Table_2-Supplementary_Table_2_Primer_sequences_used_for_RT-qPCR
Genes (11): CDH1, CEACAM6, FN1, GAPDH, KRT19, LGALS1, LTF, PLAU, S100A9, SCGB3A1, SFTPC
